Paper: PMC3584148
Gene lists read by software from the paper's tables and supplementary files (Rummagene). Names were converted to human gene symbols, whatever the organism studied; row order is not kept.

Column: pone.0057074.s006.docx-0-Gene
Caption: manufacturer‘s protocol (Invitrogen). For real-time reverse transcription (RT)-PCR experiments, specific primers (Table S1 and **S2**)  Sialyltransferase and sialidase specific primer sequences. The upper sequence represents the forward primer whereas the lower sequence displays the reverse primer.(DOCX)  Click here for additional data file
Genes (20): ST3GAL1, ST3GAL2, ST3GAL3, ST3GAL4, ST3GAL5, ST3GAL6, ST6GAL1, ST6GAL2, ST6GALNAC1, ST6GALNAC2, ST6GALNAC3, ST6GALNAC4, ST6GALNAC5, ST6GALNAC6, ST8SIA1, ST8SIA2, ST8SIA3, ST8SIA4, ST8SIA5, ST8SIA6
